Paper: PMC11948847
Source: Rummagene, which extracts columns of genes from supplementary tables. Genes are given as human symbols even where the study used another organism, and not in the table's order.

Column: 12885_2025_Article_13676.nxml-Table_1-Name
Genes (16): CCL15, CCL18, CCL2, CCL5, CD163, CD68, CSF1, CX3CL1, CXCL12, CXCL8, ESR1, IL10, IL4, IL6, MMP9, YAP1
